Gene lists read by software from the paper's tables and supplementary files (Rummagene). Names were converted to human gene symbols, whatever the organism studied; row order is not kept.

Genes (5): PAGE5, PAGE2B, MAST3, PAGE2, REST
Column: tp2017160x1.docx-0-Gene
Caption: Click here for additional data file

Genes (7): PAGE2, NOP2, CEP70, BRCA2, PAGE5, SP3, PAGE2B
Column: tp2017160x1.docx-1-Gene
Caption: Click here for additional data file

Paper: PMC5538130
